Paper: PMC7549572
Source: Rummagene, which extracts columns of genes from supplementary tables. Genes are given as human symbols even where the study used another organism, and not in the table's order.

Column: MGG3-8-e1415.nxml--Unnamed_0
Caption: calculated, and the top 10 regulators were defined as core regulators (degree >1) (Table **7**)  Core regulatory factorsNFKB1RELACEBPBMALAT1hsa‐miR‐1hsa‐miR‐137hsa‐miR‐206CEBPAETS2PPARG
Genes (5): HCAR3 S100A9 TYROBP FTH1 RGS2

Column: MGG3-8-e1415.nxml--Factor
Caption: calculated, and the top 10 regulators were defined as core regulators (degree >1) (Table **7**)  Core regulatory factorsNFKB1RELACEBPBMALAT1hsa‐miR‐1hsa‐miR‐137hsa‐miR‐206CEBPAETS2PPARG
Genes (6): CEBPB NFKB1 PPARG CEBPA RELA ETS2
